Source: Rummagene, which extracts columns of genes from supplementary tables. Genes are given as human symbols even where the study used another organism, and not in the table's order.

Genes (7): ACTA2, ACTC1, TRAF3IP2, ACTA1, ACTG2, ACTB, ACTG1
Column: 1471-2148-8-166-S1.xls-Sheet1-Unnamed_2
Caption: accession numbers of the sequences used in this analysis are given in Additional file **1**  Additional file 1Supplemental Table 1  Click here for file

Paper: PMC2443135
